Source: Rummagene, which extracts columns of genes from supplementary tables. Genes are given as human symbols even where the study used another organism, and not in the table's order.

Genes (6): YWHAZ CAT GSTM3 GSTP1 SOD1 GSTA2
Column: vetsci-08-00220.nxml--Gene
Caption: dimer formation. Primer specificity was verified with BLAST analysis against the genomic NCBI database. **Table 1**  Primers for quantitative RT-PCR analysisCATGPx1GPx3GPx4GSTA2GSTM3GSTP1SOD1YWHAZ

Paper: PMC8541200
